Source: Rummagene, which extracts columns of genes from supplementary tables. Genes are given as human symbols even where the study used another organism, and not in the table's order.

Genes (7): FAU, HTR1E, RPS23, RPS24, RPS25, RPS26, RPS29
Column: ijerph-18-10370.nxml--Stream
Caption: model design simulation data are presented in Appendix D, Table A9, Table A10 and **Table A11**  Model verification: molar stream composition—HPC and LPC columnN2S23S24S25S26S29S30S31S32

Paper: PMC8508159
